Source: Rummagene, which extracts columns of genes from supplementary tables. Genes are given as human symbols even where the study used another organism, and not in the table's order.

Genes (11): NRBP2, TFAP2C, EXTL1, SMPD1, MED29, APOBEC3H, SPOCD1, APCDD1, IL33, GPAA1, RASSF3
Column: ijms-25-06234.nxml-Table_3-Gene

Genes (10): SLC20A2, KLF15, PTBP3, AOX1, FADS1, DDX17, QRSL1, PLTP, ZBTB8B, DGAT1
Column: ijms-25-06234.nxml-Table_4-Gene

Paper: PMC11172659
